Paper: PMC5890141
Gene lists read by software from the paper's tables and supplementary files (Rummagene). Names were converted to human gene symbols, whatever the organism studied; row order is not kept.

Column: fendo-09-00134.nxml--Unnamed_0
Caption: due to two processes: changes in mRNA expression, and changes in proteolytic degradation (Table **1**)  General overview of IGFBP contents variations during follicular growth and atresia in mammalian ovaryIGFBP-1IGFBP-2IGFBP-3IGFBP-4IGFBP-5IGFBP-6
Genes (5): IGFBP1, IGFBP3, IGFBP4, IGFBP5, IGFBP6
